Paper: PMC6649856
Gene lists read by software from the paper's tables and supplementary files (Rummagene). Names were converted to human gene symbols, whatever the organism studied; row order is not kept.

Column: pkz012.nxml--Gene
Caption: as SMAD4 (n = 10/95), ARID1A (n = 8/95), and SOX9 (n = 8/95) (**Table 1**)  Summary of driver mutations in genes sequenced, with more than 5% recurrence in the sequenced cohort*(n = 77)APCTP53KRASFBXW7PIK3CABRAFTCF7L2SMAD4RNF43SOX9ARID1APTPRKPMS1MSH6
Genes (14): TCF7L2 PTPRK APC SOX9 TP53 PMS1 MSH6 KRAS RNF43 SMAD4 FBXW7 ARID1A PIK3CA BRAF
